Paper: PMC10077505
Gene lists read by software from the paper's tables and supplementary files (Rummagene). Names were converted to human gene symbols, whatever the organism studied; row order is not kept.

Column: supplementary_information-clean_ddac284.docx-1-Name; supplementary_information-highlighted_ddac284.docx-1-Name
Caption: SNPs, namely, rs1883832, rs6074022 and rs4810485, scored 5, while other SNPs scored below 4 (**Supplementary Material, Table S4**)  Click here for additional data file
Genes (10): EIF2AK2, IFI27, CD40, ISG20, GAPDH, MX2, ANXA2, ISG15, BST2, OAS2
